Paper: PMC9792368
Gene lists read by software from the paper's tables and supplementary files (Rummagene). Names were converted to human gene symbols, whatever the organism studied; row order is not kept.

Column: mmc4.xlsx-S4_Protein_Summary-Unnamed_86
Caption: Table S4
Genes (14): MED4, LSM8, MCM7, MED11, EIF6, SRP54, LSM3, MED19, MED10, MED15, LSM1, FEN1, LSM5, MED8

Column: mmc4.xlsx-S4_Protein_Summary-Unnamed_93
Caption: Table S4
Genes (16): MED11, MED20, MED10, MED6, MT-ND3, MED18, NTHL1, KATNA1, EIF6, MCM7, FEN1, LSM5, LSM8, MED19, LSM1, SRP54

Column: mmc4.xlsx-S4_Protein_Summary-Unnamed_128
Caption: Table S4
Genes (17): LSM5, MED6, LSM4, NTHL1, LSM8, LSM3, MED15, MED11, MCM7, MED10, LSM1, MED19, MED8, SRP54, MED18, FEN1, EIF6

Column: mmc4.xlsx-S4_Protein_Summary-Unnamed_157
Caption: Table S4
Genes (16): KATNA1, MED10, MED8, LSM4, MED4, LSM8, NTHL1, MCM7, MED6, LSM3, MED18, EIF6, SRP54, LSM1, MED11, MED19
